Paper: PMC4080319 (part 2 of 3)
Gene lists read by software from the paper's tables and supplementary files (Rummagene). Names were converted to human gene symbols, whatever the organism studied; row order is not kept.

Column: tp201438x4.xls-List_of_genetic_variants-Causal_variants_in_control_parents_without_BAP
Caption: Click here for additional data file
Genes (2164): AACS AARS1 AARS2 ABCA1 ABCA12 ABCA4 ABCB5 ABCB6 ABCB8 ABCC10 ABCC2 ABCC4 ABCC6 ABCG8 ABRA ACACA ACACB ACADS ACBD5 ACIN1 ACO1 ACOT4 ACOX1 ACOX3 ACSF2 ACSL1 ACSM5 ACTBL2 ACTL7A ACTN4 ACTR3B ACTR8 ADA2 ADAM15 ADAM17 ADAMTS17 ADAMTSL4 ADCY7 ADD3 ADGRB1 ADGRB3 ADGRE2 ADGRG6 ADGRL2 ADH4 ADH7 ADI1 ADORA3 ADPRS ADRA1B AEN AFAP1L1 AFAP1L2 AGA AGAP2 AGAP4 AGBL2 AGER AGL AGO3 AGT AHCTF1 AIFM2 AK3 AKAP11 AKAP17A AKAP3 AKAP5 AKAP9 AKNA AKR1B10 AKR1C1 AKR1C2 AKR1C3 ALDH16A1 ALDH5A1 ALDH6A1 ALDOB ALG13 ALKBH1 ALOX12B ALOXE3 ALPG ALPK1 ALPP ALS2 AMBRA1 AMPD1 AMY1A AMY1B AMY1C AMY2A ANAPC2 ANGPT2 ANK3 ANKAR ANKFY1 ANKIB1 ANKMY2 ANKRD13A ANKRD24 ANKRD26 ANKRD52 ANKRD6 ANLN ANXA10 ANXA11 ANXA13 ANXA6 AOPEP AOX1 AP1M2 AP3M2 AP3S2 AP4B1 AP4S1 APAF1 APBB1 APLF APLNR APOBEC3D APOBEC4 APOL6 AQP2 ARAF ARAP3 AREL1 ARFGEF3 ARHGAP22 ARHGAP23 ARHGAP24 ARHGAP26 ARHGAP5 ARHGAP8 ARHGAP9 ARHGEF12 ARHGEF17 ARHGEF25 ARHGEF40 ARHGEF5 ARHGEF6 ARID1B ARID3B ARK2N ARL13B ARMC1 ARMCX2 ARNT ARNT2 ARPIN-AP3S2 ARR3 ARRDC2 ARSL ASAH2 ASB12 ASH1L ASPH ASPM ASRGL1 ASXL2 ATAD2 ATAD3B ATAD5 ATF2 ATG13 ATG2A ATG2B ATG4D ATL2 ATM ATN1 ATP10D ATP11C ATP13A2 ATP1A2 ATP1A3 ATP1A4 ATP23 ATP2B4 ATP2C2 ATP5F1A ATP5ME ATP6V0D1 ATP7A ATP7B ATP8B3 ATP9B ATR ATRN ATXN10 ATXN7 AVPR2 AXIN1 AXIN2 B3GALNT2 BAAT BACH2 BAIAP2 BAZ1A BAZ2B BBOX1 BCAN BCAS3 BCAT1 BCDIN3D BCKDHA BCL2L11 BCL2L13 BCL2L14 BCL6 BCL9L BCS1L BDH1 BDH2 BDNF BIN2 BIRC2 BIRC6 BIVM-ERCC5 BKGD BLK BLZF1 BMPR2 BMS1 BMX BOD1 BOD1L1 BPNT1 BPTF BRAP BRCA1 BRD8 BRF2 BRSK2 BSDC1 BTBD8 BTLA BTN3A1 BTN3A2 C15orf40 C18orf32 C1orf74 C2CD2 C2CD3 C2CD5 C5 C5orf22 C6orf89 C7 C9 C9orf43 CA1 CA6 CABIN1 CABP5 CABYR CACHD1 CACNA1B CACNA1C CACNA1F CACNA1I CACNA1S CACNA2D2 CAD CALCR CAMK2B CAMKK1 CAMKV CAMP CAMTA2 CAPG CAPN11 CAPN3 CAPN5 CARD6 CARD8 CARMIL1 CARNS1 CARS1 CASK CASKIN1 CASP12 CASP4 CASP5 CATSPER1 CBFA2T2 CBLB CBX6 CCDC116 CCDC12 CCDC141 CCDC158 CCDC17 CCDC174 CCDC18 CCDC191 CCDC28B CCDC33 CCDC39 CCDC66 CCDC80 CCL15 CCL3L1 CCL3L3 CCN4 CCNDBP1 CCNG2 CCNL1 CCNT1 CCP110 CCPG1 CCR5 CCSER2 CCT3 CCZ1 CD1A CD1E CD34 CD46 CD52 CD55 CD79A CD9 CDAN1 CDC14B CDC25C CDC42BPA CDCA2 CDH19 CDH23 CDH5 CDHR1 CDHR2 CDIPT CDK3 CDK4 CDK5RAP2 CDKL5 CDKN2D CEACAM5 CEBPZ CEL CELA1 CELF4 CENPC CENPK CENPL CENPO CEP126 CEP19 CEP250 CEP290 CEP70 CEP78 CEP85L CEP89 CES1 CES3 CETN2 CFAP157 CFAP43 CFAP91 CFHR1 CFTR CGAS CGNL1 CHD3 CHD6 CHKB CHMP4C CHMP6 CHN2 CHRD CHRM5 CHRNA3 CHRNA7 CHRNB2 CHTF18 CIC CIITA CIP2A CISD2 CIZ1 CKAP2L CLCC1 CLDN11 CLEC18C CLEC2B CLIC4 CLIC5 CLIP4 CLK1 CLPB CLPX CLTCL1 CMA1 CMC2 CMKLR1 CNDP2 CNGA3 CNGB1 CNKSR2 CNN1 CNST CNTN4 CNTNAP3 CNTROB COA3 COBL COG1 COG4 COG6 COG8 COIL COL11A1 COL12A1 COL14A1 COL15A1 COL19A1 COL1A1 COL20A1 COL4A2 COL4A6 COL6A2 COL6A3 COL6A5 COL7A1 COL9A3 COLGALT1 COMMD8 COPS4 COQ8B CORO1C COX7A2 COXFA4L2 CPAP CPEB1 CPED1 CPNE1 CPOX CPT2 CPXM2 CR2 CRACD CRACR2A CREB3 CREM CRIM1 CROCC CROT CRTAP CRYBG2 CRYGD CSDE1 CSF3R CSMD1 CSPG4 CTDSP1 CTNNBL1 CTNND1 CTNND2 CTSB CTSD CTSZ CTTN CUL7 CWC27 CXCR1 CYB5A CYP19A1 CYP24A1 CYP27A1 CYP2B6 CYP2D6 CYP39A1 CYP4A11 CYP4F2 CYP51A1 DALRD3 DAPK3 DARS1 DBF4B DBH DBNDD2 DCAF10 DCAF11 DCAF15 DCAF8 DCBLD1 DCBLD2 DCC DCLK2 DCPH1 DDHD1 DDHD2 DDI2 DDR1 DDX10 DDX24 DDX28 DDX39B DDX4 DDX47 DDX54 DDX60 DECR1 DENND2B DENND4A DEPDC5 DEPDC7 DERL1 DEUP1 DGAT1 DGKA DGKD DGKH DGUOK DHPS DHRS1 DHRS12 DHX29 DHX35 DHX38 DIAPH1 DIAPH3 DIDO1 DIP2A DLG4 DLG5 DMBT1 DMP1 DMPK DMWD DNAAF10 DNAAF4 DNAAF5 DNAAF9 DNAH14 DNAH2 DNAH3 DNAH6 DNAH7 DNAH9 DNAJC13 DNAJC21 DNAJC28 DNASE2B DNHD1 DNMT3A DNMT3B DNMT3L DOCK4 DOCK5 DOCK8 DOK2 DOLK DONSON DPEP2 DPPA2 DPYD DRC11 DRD2 DRD3 DRD5 DROSHA DRP2 DSC2 DSEL DSG1 DSTYK DUOX1 DUOX2 DUS4L DXO DYNC1H1 DYNC2H1 DYNLRB2 DYNLT2B DYRK4 DYSF DZIP1 DZIP3 ECD ECE2 ECH1 ECHDC1 ECSIT ECT2 EDIL3 EEF1A2 EFCAB6 EGF EGFLAM EHBP1 EHBP1L1 EHHADH EHMT1 EHMT2 EIF2S1 EIF3I EIF4G3 ELFN2 ELK1 ELK4 ELL ELMO1 ELOVL3 ELP3 ENG ENO3 ENOSF1 ENPP1 ENPP2 ENPP7 ENTPD5 EOMES EP400 EPB41 EPB41L2 EPB41L4A EPB41L5 EPC1 EPCAM EPHA1 EPHA2 EPHA4 EPHA7 EPHB1 EPRS1 EPS15L1 ERBB2 ERBIN ERCC3 ERCC5 ERMAP ERMN ERP44 ESAM ESR1 ESRP1 ESRRA ESYT1 ETFBKMT ETS1 ETS2 ETV4 ETV7 EXD2 EXO1 EXOC1 EXOC6 EXOSC2 EXOSC3 EXOSC8 EXPH5 EYA2 F13A1 F8 FA2H FAAH FAAP20 FAAP24 FAM111A FAM117B FAM120A FAM131B FAM133B FAM13C FAM151A FAM153A FAM161A FAM161B FAM184B FAM193B FAM194C FAM216A FAM219B FAM241A FAM86B2 FAM90A1 FANCD2 FANCG FANCM FARP2 FAT3 FBLN2 FBLN5 FBP1 FBXL13 FBXL6 FBXO15 FBXO17 FBXO4 FBXO40 FBXW10 FCAMR FCGR2A FCN1 FCN2 FECH FER1L6 FGD4 FGD6 FGF10 FGG FHIP1B FHOD3 FICD FIGN FILIP1 FLII FLNB FLNC FLOT2 FLYWCH1 FMN1 FN1 FNDC3A FOCAD FOLH1 FOXC1 FOXJ3 FOXRED1 FRAS1 FREM1 FRK FRMD4A FRMD4B FRMD5 FRMD8 FRYL FSIP1 FSTL4 FTSJ3 FUCA1 FURIN FXR2 FXYD5 FZD2 FZD3 FZD6 GABRG3 GAD1 GAK GALNT5 GALNT6 GANAB GANC GAS2L1 GATD3 GBP1 GBP3 GBP5 GC GCN1 GCNT3 GDNF GEMIN2 GEMIN4 GEMIN6 GEMIN8 GET4 GFOD2 GGT1 GIMAP1-GIMAP5 GIMAP5 GIMAP6 GIMAP8 GINS4 GJB1 GLB1 GLB1L GLE1 GLG1 GLOD4 GMIP GMPPA GMPR GNA13 GNAI3 GNAS GNAT2 GNB5 GNE GNL3 GNPTAB GOLGA3 GON4L GORASP1 GPATCH1 GPC4 GPD1 GPR108 GPR17 GPRASP1 GRB7 GRHL1 GRID1 GRID2 GRK1 GRK5 GRK6 GRM1 GRM3 GRPEL2 GSE1 GSS GSTA3 GSTK1 GSTM5 GSTT1 GTF2A1L GTF2IRD2 GTF3C1 GTF3C5 GTPBP8 GUCY2C GUCY2F GUSB GXYLT1 GYG1 GYPB GYS2 H1-2 HABP2 HACE1 HACL1 HACL2 HAO1 HAP1 HAS1 HBD HBP1 HCN3 HDC HDLBP HEATR1 HEATR5A HEBP2 HECTD1 HECTD4 HELQ HELZ HERC1 HERC2 HEXA HEXD HFE HIPK1 HIPK2 HIPK3 HIRA HIVEP1 HIVEP2 HIVEP3 HJURP HKDC1 HLA-E HMCES HMCN1 HOMER3 HOOK2 HPD HPS5 HS1BP3 HSD3B7 HSDL1 HSPA13 HSPA1L HSPA4L HSPA6 HTATSF1 HTT ICAM1 IDH1 IDH2 IER3IP1 IFRD2 IFT140 IFT38 IGDCC4 IGF2R IGSF1 IGSF10 IGSF3 IKBKE IL10RA IL16 IL1RAP IL21R IL23R IL6R ILK IMPDH2 INO80C INPPL1 INSR INSRR IQCJ IQGAP2 IQGAP3 IQSEC1 IQUB IREB2 IRGC IRX5 ISG20 ISOC2 ITGA10 ITGA3 ITGA4 ITGAE ITGB1 ITGB4 ITGB6 ITIH2 ITIH4 ITM2A ITPR1 ITPRID2 ITSN1 IVD JAG2 JAK3 JARID2 JHY JMJD1C JMY JPT1 KALRN KANK1 KARS1 KAT6B KCNA10 KCNJ18 KCNK18 KCNMA1 KCNQ4 KCNRG KCTD14 KCTD18 KCTD21 KCTD4 KDM3B KDM5A KDM5B KDR KEL KHDRBS2 KIAA0586 KIAA0825 KIAA1549 KIAA1549L KIAA1958 KIF13A KIF13B KIF16B KIF17 KIF1B KIF20B KIF23 KIF26B KIF4B KIF7 KIR3DL2 KIRREL3 KLB KLHDC2 KLHDC4 KLHDC9 KLHL1 KLHL17 KLHL24 KLHL25 KLHL27 KLHL38 KLHL42 KLHL8 KLK10 KLK2 KLKB1 KPNA4 KPNA6 KRT1 KRT16 KRT18 KRT2 KRT20 KRT27 KRT33A KRT33B KRT4 KRT6A KRT71 KRT73 KRT75 KRT76 KRT86 L3MBTL3 LAMA2 LAMA3 LAMB1 LAMB2 LAMB4 LAMP2 LARP4B LARS2 LCN2 LCT LDB2 LECT2 LEPR LETMD1 LGR4 LIFR LILRA3 LILRB4 LIMCH1 LIMK2 LIPE LIPG LMAN2L LMO7 LMOD1 LNPEP LNPK LOXHD1 LOXL2 LOXL4 LPA LPAR3 LPIN1 LPO LRBA LRCH3 LRP1 LRP1B LRP2 LRP4 LRP5 LRP6 LRRCC1 LRRK2 LRTOMT LSM14A LTA4H LTK LUZP1 LYST MACF1 MAGEA1 MAGEA10 MAGED1 MAGI3 MAN2A2 MAN2B1 MAOB MAP1A MAP1B MAP1LC3B2 MAP2 MAP2K2 MAP3K9 MAP4 MAP4K1 MAP4K2 MAP7 MAP7D3 MAPK7 MAPKBP1 MAPT MARCHF8 MARK1 MARK2 MARK4 MARVELD2 MAST4 MATN2 MBD1 MBD3L2 MBNL1 MCAT MCCC2 MCF2 MCM4 MCM9 MCOLN1 MCPH1 MDC1 MDGA2 ME1 MED11 MED12L MED23 MEF2C MEGF10 MEGF11 MEGF8 MEI1 MEIS1 MELTF MEPE MERTK METTL2A MFAP3L MGA MGAM MGMT MGP MICAL2 MICB MIDEAS MIEF1 MINDY1 MIP MIS18A MLH1 MLH3 MMP1 MMP10 MMP7 MMRN1 MOCOS MPDZ MPO MPPE1 MPZL2 MPZL3 MRC1 MROH2B MRPL10 MRPL15 MRPL20 MRPL21 MRPL3 MRPL32 MRPL33 MRPL35 MRPL44 MRPL57 MRPL9 MRPS15 MRPS18C MRPS33 MRPS7 MRTO4 MSH5 MSH6 MSL2 MSR1 MST1R MTA3 MTARC1 MTARC2 MTCH2 MTERF4 MTHFD1 MTHFD1L MTHFD2 MTMR10 MTMR11 MTMR4 MTMR8 MTMR9 MTRF1 MUC5B MUSK MVB12A MVD MX2 MXRA5 MYBL2 MYBPC2 MYCBP2 MYH11 MYH15 MYH2 MYH6 MYH7 MYH7B MYH8 MYH9 MYL1 MYLK3 MYO15A MYO18A MYO18B MYO1A MYO1B MYO1C MYO1D MYO1E MYO3A MYO3B MYO5B MYO5C MYO7A MYO9B MYOM2 N4BP2 N4BP2L2 NAB2 NADSYN1 NAF1 NAIP NANOG NASP NAT1 NBAS NBEA NBEAL1 NBPF11 NBR1 NCAPD2 NCAPD3 NCAPG2 NCF2 NCKAP5 NCKIPSD NCOA2 NCOA4 NCOA7 NCOR1 NDFIP2 NDOR1 NDUFS3 NDUFV3 NECAB2 NECTIN3 NEIL3 NEK10 NEK7 NELFCD NELL2 NFASC NFATC2IP NFIC NFKBIZ NFRKB NFS1 NGEF NHERF4 NHS NID1 NID2 NINL NISCH NLE1 NLGN3 NLRC4 NLRP3 NLRP5 NLRP7 NMBR NME4 NMNAT2 NNAT NOC3L NOL8 NOM1 NOP53 NOS1 NOTCH1 NOTCH2 NOTCH4 NPBWR1 NPEPPS NPHP4 NPHS1 NPHS2 NPL NPR1 NPR3 NR2C2 NR4A1 NRG4 NRIP1 NRP1 NRXN1 NSF NT5C1B NT5C1B-RDH14 NT5C3A NT5E NTRK2 NTRK3 NUCB2 NUDCD3 NUDT10 NUDT13 NUDT22 NUMA1 NUP210 NUTM2A NXPH3 OAS3 OIP5 OLFM4 ORC1 OSBPL1A OSBPL6 OTC OTOF OTOG OTUD7A OXCT2 OXR1 P2RX4 P2RX5 P2RX6 P3H1 P4HA2 P4HTM PACC1 PACRGL PADI1 PADI2 PAG1 PALMD PAN3 PANX3 PAPOLB PARP1 PARP16 PARPBP PARVB PBK PCCB PCDH10 PCDH9 PCDHA11 PCDHA2 PCDHA4 PCDHA6 PCDHA7 PCDHAC2 PCDHB15 PCDHB2 PCDHB4 PCDHB5 PCDHB7 PCDHB8 PCK2 PCLO PCM1 PCSK5 PDCD11 PDCD6IP PDCL3 PDE4A PDE6A PDE8A PDHA2 PDIA2 PDIA4 PDIA5 PDILT PDLIM5 PDPR PDZD2 PDZRN4 PEAK1 PEPD PER2 PER3 PES1 PET100 PEX11G PFAS PFKP PGAP1 PGBD3 PGF PHACTR3 PHEX PHKG1 PHYKPL PI4K2B PIAS4 PIGO PIGT PIGX PIK3C2B PIK3R3 PIKFYVE PIMREG PIP4K2A PIPOX PITPNM3 PITRM1 PIWIL1 PIWIL2 PIWIL3 PKD1 PKD2 PKDREJ PKHD1 PKLR PKNOX1 PKP2 PKP4 PLA2G4B PLA2G4C PLA2G4D PLA2R1 PLB1 PLBD1 PLCB2 PLCH2 PLCXD1 PLD1 PLEC PLEKHA5 PLEKHA7 PLEKHB2 PLEKHG4 PLEKHG4B PLIN3 PLIN4 PLOD1 PLOD2 PLPP1 PLPP2 PLXDC2 PLXNA1 PLXNA2 PLXNB1 PMF1 PMPCB PMS1 PNKD PNPLA8 POFUT3 POGK POLE2 POLG POLG2 POLI POLL POLQ POLR2A POLR3B POM121C POMGNT1 POP1 POTEE POTEF POU1F1 POU2F1 POU2F2 PPEF2 PPIC PPIE PPIF PPIP5K1 PPP1R15B PPP1R3A PPP1R9A PPP3R2 PPP4R3B PPP6R2 PRAM1 PRB3 PRDM14 PRDM16 PRDM2 PRDM5 PREB PRICKLE1 PRKAG2 PRKAG3 PRKCQ PRKD3 PRL PRMT2IP PRMT7 PRORP PROZ PRPS1L1 PRR4 PRR5-ARHGAP8 PRRC1 PRRC2A PRRC2B PRRT4 PRSS1 PRSS21 PRSS3 PRTFDC1 PRX PSAP PSD PSKH2 PSMA8 PSMB8 PSMD10 PSMD7 PSMG1 PSPH PTCH1 PTCH2 PTCHD3 PTEN PTGES2 PTH PTMS PTPN13 PTPN22 PTPN3 PTPN4 PTPN7 PTPRB PTPRC PTPRK PTPRM PTPRN PTPRR PTPRZ1 PTTG1IP PTTG2 PXDNL PXMP4 PYGB PYGL PZP QDPR QSER1 R3HDM1 RAB11FIP2 RAB26 RAB36 RAB3GAP2 RABEPK RAD52 RAD54B RAD54L RAET1G RAG1 RALGAPA2 RALGPS2 RANBP17 RANBP2 RAPGEF3 RASA2 RASA3 RASA4 RASA4B RASAL1 RASEF RASSF4 RASSF6 RAX2 RB1 RBBP8 RBFOX2 RBM14 RBM19 RBM23 RBM28 RBM33 RBM34 RBM43 RBP3 RBP5 RCBTB1 RECK REEP4 REG3A RELN RET RETREG2 RETSAT REV1 REV3L RFT1 RFX2 RFX4 RGPD3 RGPD4 RGPD5 RGPD8 RHBDD1 RHBDF2 RHBG RHD RHO RHPN1 RIC3 RIF1 RILP RILPL2 RIMS4 RIOX2 RIPK3 RMND5B RNASE2 RNASE3 RNF103 RNF111 RNF168 RNF180 RNF213 RNF214 ROBO2 ROBO3 ROPN1L ROR1 ROR2 RORC RPAP1 RPF1 RPGRIP1L RPL10 RPL10L RPL17-C18orf32 RPL3L RPP14 RPS6KA1 RPS6KA5 RPUSD3 RREB1 RRP12 RSPH10B2 RTKN2 RTTN RUBCN RUBCNL RXFP2 RXRA RYR2 RYR3 S100A3 S1PR3 SAA2 SACS SAMD4A SAPCD1 SART3 SASH1 SAXO1 SAXO4 SBSN SCARF2 SCIN SCLY SCN3A SCN5A SCNM1 SCNN1A SCNN1B SCP2 SCTR SCUBE1 SCUBE3 SDE2 SDK1 SDK2 SDR39U1 SEC14L1 SEC16A SEC16B SEC24A SEC24C SEC31B SEL1L SELENBP1 SELP SEMA4F SEMA6A SEMG1 SEPTIN9 SERAC1 SERPINA1 SERPINA12 SERPINB2 SERPINE2 SETD5 SFI1 SFT2D2 SFTPD SGCZ SGO1 SGO2 SGSH SH2D3C SH2D5 SH3BGRL3 SH3D19 SH3RF3 SHBG SHLD2 SHROOM2 SHTN1 SIM1 SIMC1 SIPA1L1 SIRT4 SIX6 SLC10A2 SLC17A1 SLC17A2 SLC19A1 SLC1A7 SLC22A24 SLC22A5 SLC25A34 SLC26A2 SLC26A6 SLC27A3 SLC27A6 SLC2A4 SLC30A9 SLC35B1 SLC38A12 SLC38A2 SLC39A6 SLC44A2 SLC5A1 SLC6A12 SLC7A2 SLC7A8 SLC7A9 SLC8A1 SLC8A3 SLC9A4 SLC9A7 SLC9B2 SLC9D1 SLF1 SLIT2 SLITRK3 SLK SMAD7 SMARCC1 SMC1B SMC2 SMCR8 SMPD1 SMTNL2 SNAP23 SNCAIP SNF8 SNIP1 SNRNP200 SNTG1 SNU13 SNW1 SNX9 SOCS1 SOFU1 SON SORBS2 SORL1 SOS1 SOX30 SPACA3 SPAG8 SPATA18 SPATA31D1 SPATA4 SPATC1 SPATS2L SPDL1 SPECC1 SPEF2 SPG11 SPG7 SPINT1 SPMAP2 SPMIP4 SPOCK3 SPPL3 SPTB SPTBN1 SPTLC1 SRBD1 SRP54 SSH3 SSTR2 SSX1 STAB2 STAG3 STAM STAM2 STAP1 STARD13 STARD4 STARD9 STBD1 STIP1 STK3 STK31 STK32B STK33 STON1-GTF2A1L STON2 STRIP2 STX17 STX2 STYXL1 SUGT1 SULT1A1 SULT1C2 SULT2A1 SULT2B1 SUMO4 SUN1 SUN2 SUOX SURF1 SUSD1 SV2B SVIL SYDE2 SYNGAP1 SYNJ2 SYNRG SYT11 SYT15 SYT7 SYTL1 SYTL5 SYVN1 TAAR6 TAC3 TACR1 TAF13 TAF5 TAF9 TALDO1 TASOR2 TBC1D15 TBC1D2 TBC1D3 TBC1D3F TBC1D4 TBC1D7 TBC1D9B TBX20 TBX3 TC2N TCERG1L TCF19 TCFL5 TCHH TCIM TCOF1 TCP11L2 TCTA TCTN2 TDRD1 TDRD3 TEDC1 TEDC2 TENM2 TENM3 TERF2IP TESK1 TESPA1 TEX101 TEX14 TFAP2A TFPI2 TFR2 TGFBI THADA THBS2 THBS3 THNSL2 THSD7A TIAM1 TIAM2 TICRR TIMELESS TJAP1 TJP2 TLCD3A TLE1 TLE2 TLE3 TLE5 TLL1 TLN1 TLR1 TLR10 TLR3 TLR4 TM7SF3 TM9SF4 TMC5 TMEM108 TMEM131 TMEM131L TMEM170A TMEM214 TMEM237 TMEM253 TMLHE TMOD3 TMPO TMPRSS6 TMT1B TMX2 TNFAIP1 TNFRSF10C TNFRSF21 TNIK TNNC1 TNNI3K TNRC18 TNS1 TNS3 TNXB TOE1 TOGARAM1 TOM1L1 TOM1L2 TOMM34 TOP2B TOP3A TOP6BL TOPAZ1 TOR1AIP2 TP53BP2 TPO TPST1 TPTE TRAF2 TRAK1 TRAP1 TRAPPC10 TRAPPC12 TRAPPC14 TRDMT1 TRERF1 TRIB2 TRIM38 TRIM40 TRIM5 TRIM56 TRIM6 TRIM6-TRIM34 TRIM73 TRIM74 TRIOBP TRIP10 TRIP12 TRMT1L TRMT44 TRNT1 TROAP TRPM1 TRPM2 TRPM4 TRPM7 TRPM8 TRPS1 TRPV1 TSC2 TSHR TSHZ2 TSNAXIP1 TSPOAP1 TSR1 TTBK2 TTC14 TTC21B TTC28 TTC33 TTC4 TTC7A TTC8 TTF1 TTK TTLL12 TTLL5 TTLL6 TUBA8 TUBB8 TULP2 TXNDC5 UBA6 UBAP2L UBE3B UBE3D UBN2 UBOX5 UBR5 UCP3 UEVLD UGT1A1 UGT1A10 UGT1A4 UHMK1 UIMC1 ULBP1 ULK3 UNC13B UNC45A UNC45B UNC5C UNC79 UNC80 UPF3B UQCC1 URGCP UROC1 USF3 USH1C USP17L2 USP25 USP26 USP29 USP32 USP34 USP38 USP40 USP49 USP5 USP50 USP8 UTP3 UTRN VAT1 VDR VNN2 VPS13B VPS13C VPS13D VPS16 VPS33B VPS41 VRK3 VSIG4 VWA7 VWA8 VWF WASHC2A WASHC2C WDR41 WDR43 WDR6 WDR87 WDR91 WIPI1 WIPI2 WNK3 WRN WWC1 WWC2 WWOX WWTR1 XAB2 XDH XIRP1 XK XRCC1 XYLB XYLT1 YEATS2 YIF1A YIPF1 YIPF2 YJU2 YTHDC2 YY1AP1 ZBED2 ZBTB10 ZBTB8A ZC3H4 ZC3HAV1L ZCCHC8 ZCRB1 ZDHHC14 ZDHHC5 ZFHX3 ZFHX4 ZFP14 ZFP28 ZFPM2 ZFYVE19 ZFYVE26 ZHX2 ZKSCAN5 ZMYM6 ZNF106 ZNF121 ZNF135 ZNF141 ZNF142 ZNF155 ZNF215 ZNF226 ZNF23 ZNF234 ZNF235 ZNF260 ZNF264 ZNF277 ZNF300 ZNF322 ZNF329 ZNF33B ZNF354C ZNF382 ZNF41 ZNF415 ZNF418 ZNF420 ZNF429 ZNF439 ZNF44 ZNF454 ZNF471 ZNF484 ZNF491 ZNF493 ZNF529 ZNF534 ZNF536 ZNF546 ZNF555 ZNF556 ZNF557 ZNF566 ZNF570 ZNF587 ZNF594 ZNF610 ZNF611 ZNF615 ZNF626 ZNF638 ZNF665 ZNF676 ZNF681 ZNF684 ZNF687 ZNF699 ZNF701 ZNF708 ZNF711 ZNF721 ZNF732 ZNF77 ZNF777 ZNF8 ZNF813 ZNF816 ZNF821 ZNF829 ZNF83 ZNF844 ZNF845 ZNF90 ZNF91 ZNF93 ZNRF3 ZP4 ZSCAN12 ZSCAN16 ZXDB ZXDC ZYG11A

Column: tp201438x4.xls-List_of_genetic_variants-Inherited_causal_variants_from_control_parents_with_BAP
Caption: Click here for additional data file
Genes (758): AAR2 ABCA1 ABCB4 ACACB ACAD10 ACAD11 ACADVL ACIN1 ACOX3 ACP3 ACSL1 ACTL7A ACTN4 ADAM12 ADAM15 ADGRA3 ADGRE2 ADH1B ADIPOQ ADSL AFAP1L1 AGAP2 AGAP4 AGER AGO3 AGTR1 AK2 AKAP3 AKNA AKR1A1 ALB ALDH1B1 ALDH9A1 ALG10 ALPP AMACR AMBRA1 AMPD1 ANAPC5 ANKHD1 ANKHD1-EIF4EBP3 ANKIB1 ANKRD11 ANO5 AP2B1 AP4B1 APBB1 APC2 APOBEC3F AREL1 ARHGAP35 ARHGEF16 ARID1B ARID5A ARL13B ASB17 ASPM ATAD3B ATF4 ATG2A ATG4D ATN1 ATP1A4 ATP2C2 ATP5MF-PTCD1 ATRN AURKB AVPR2 BAZ2B BCAT1 BCKDHB BCL6 BCS1L BIRC6 BOD1 BPNT1 BRINP2 BTNL8 C18orf54 C21orf58 C7 C9 CABIN1 CABP5 CACNA1E CACNA1I CACNA1S CACNB3 CAD CAMSAP3 CAMTA2 CAPN5 CAPNS2 CBS CBX6 CCDC116 CCL3L1 CCL3L3 CCNL1 CD244 CD300LB CD79A CDAN1 CDC45 CDC6 CDH23 CDHR1 CEL CELSR3 CENPL CENPT CEP162 CEP164 CEP250 CETN2 CFTR CGNL1 CHD1L CHD3 CHD5 CHD6 CHML CHRNB2 CIRSR CLDN11 CLSTN1 CLTCL1 CMKLR2 CNGB1 CNKSR2 CNKSR3 CNTNAP3 COBL COG1 COIL COL16A1 COL1A1 COL4A3 COL6A3 COL6A5 COLQ COMMD3 COMMD3-BMI1 CORIN CPD CPOX CPSF3 CPT2 CRACD CRACR2A CROCC CSDE1 CSPG4 CTDSP1 CTNND1 CTNND2 CTSB CTSD CTTNBP2 CUL7 CUTA CXADR CXCR4 CYP1A1 CYP2C18 CYP2C8 CYP2D6 CYP4F3 DAB2 DCAF15 DDX20 DDX24 DDX39B DDX55 DENND11 DENND2B DGAT1 DGKH DGLUCY DHCR7 DHFR2 DHX16 DHX29 DHX34 DHX38 DHX57 DIDO1 DIS3L DLGAP2 DLX4 DMP1 DMRTA1 DMWD DMXL1 DNAAF10 DNAH14 DNAH2 DNAH3 DNMT3A DOC2A DOK2 DOK6 DPF3 DPYD DRD5 DSC3 DTD1 DYNC2H1 DZIP3 EDAR EEF1A2 EFCC1 EHMT1 EHMT2 EIF4G3 ELK1 ELP4 EML2 EP300 EPB41L4A EPG5 EPHX1 EPRS1 EPS8L2 ERAP1 ERBB2 ERBIN ERCC4 ERCC6 ESRRA ETV4 EXOC1 EXOC3 EXOSC2 EYA2 F3 FA2H FAM120A FAM13B FAM153A FANCG FANCM FARP2 FAT3 FBL FBLN2 FCN1 FHIP1B FHL3 FKBP15 FLNB FLOT2 FLYWCH1 FMN1 FMNL2 FNBP1 FOLH1 FOS FOXK1 FOXRED1 FOXRED2 FREM1 FTO FXR2 FZD6 GALNT5 GALT GANC GAREM2 GAS2L1 GEMIN5 GET4 GFOD2 GGA3 GGT7 GJB1 GJB6 GMPPA GNA13 GOLGA3 GPANK1 GPC5 GPR179 GPSM3 GRB7 GRID2IP GRK7 GTF2IRD2 GXYLT1 HBP1 HCLS1 HCN3 HDLBP HECTD1 HECTD4 HERC1 HERC2 HIPK1 HMGXB3 HSD3B7 HSH2D HTT IDI2 IFT140 IGDCC4 IGF2R IGFBP1 IGSF21 IGSF3 IL23R IL36R IL6R INHBA INPPL1 INTS1 IPO8 ISOC2 ITGA3 ITGAE ITGB1BP1 ITIH2 JAG2 JAK3 JMJD1C JMY KARS1 KCNJ18 KCNQ4 KCTD18 KDM5B KIAA0586 KIDINS220 KIF13B KIF21A KIF7 KIR2DL4 KLF5 KLHL14 KLHL17 KLHL27 KLHL42 KLHL8 KLK4 KLKB1 KRT2 KRT71 KRT76 KSR1 L2HGDH LAMA1 LAMB2 LAMB4 LBR LIPC LMO7 LMOD1 LMTK3 LOXHD1 LRP1 LRP1B LRP2 LRP5 LRRFIP1 LRTOMT LUM MACF1 MAD1L1 MAGEA10 MAGEA3 MAGEA9 MAN2B1 MAOB MAP1A MAP2 MAP3K6 MARCHF8 MBNL1 MBP MCRIP2 MECR MED19 MED23 MEGF8 MELTF MFAP2 MFAP3L MICAL2 MIDEAS MIEF1 MIOS MIP MMACHC MME MMP8 MOAP1 MOGS MRPL20 MRPS35 MTCL1 MTIF2 MTMR4 MUC5B MVD MYBL2 MYBPC2 MYBPC3 MYCBP2 MYH7B MYH8 MYH9 MYLK3 MYO1A MYO1C MYO7B MYOCD MYOF MYOM2 NAT1 NAT8 NBAS NBEAL1 NBPF11 NCKAP1L NCOA2 NCOA4 NCOA6 NCOR1 NDOR1 NDST1 NEFM NEIL2 NFASC NFS1 NHERF4 NHS NINL NKTR NLE1 NLRP7 NMBR NNAT NOS1 NOTCH1 NOTCH4 NOXA1 NPAS2 NPEPPS NPHP4 NPHS1 NPR1 NR4A1 NRBF2 NSF NTAQ1 NUDT22 NUP160 NUP188 NUP58 NXPH3 OCLN OPA1 OSBPL1A OSBPL6 OTC OTOG OTUD3 OXCT2 PACRGL PAM PARS2 PBLD PCDHB2 PCDHB4 PCK1 PCK2 PCSK7 PDLIM5 PDPR PEG3 PER2 PET100 PFKM PGAP1 PHACTR1 PHC3 PHLDB3 PIP5K1C PITPNM3 PKD1 PKP2 PLAGL1 PLCB4 PLD2 PLEKHA5 PLEKHA6 PLIN4 PLXNA2 PMM2 PNMT POLR2A POLR3B POM121C POTEE POTEF POU2F1 PPP6R2 PPWD1 PRDM1 PRDM2 PREPL PRF1 PRMT2IP PRMT7 PRRT4 PRSS1 PRSS3 PSD PSMD1 PTBP1 PTCD1 PTCH2 PTCHD3 PTMS PTPN13 PTPN4 PTPRM PTTG1IP PXDNL PYGB PYGM QSOX2 RAB11FIP2 RASA2 RASA4 RASA4B RASEF RB1 RBFOX2 RBM14 RBM19 RBP3 REEP4 REG3A RETSAT RGP1 RGPD3 RGPD4 RGPD5 RGPD8 RHBDF2 RHNO1 RHOBTB2 RHPN1 RIMS4 RIOX2 RLF RNASE2 RNASEL RNF169 RNF213 RNF7 ROBO4 ROR1 RPAP1 RPF1 RPL10 RPL10L RPL3L RPUSD3 RSPH10B2 RUBCN RUBCNL SAMD4A SCAMP2 SCN10A SCNN1B SCUBE2 SDK2 SEC14L1 SEC24D SELENBP1 SEMA6D SERPINB4 SERPINB8 SFI1 SFSWAP SFXN1 SGO1 SGSM3 SH2D5 SHBG SHROOM3 SIGLEC10 SIRT4 SIX6 SLA2 SLC10A2 SLC12A3 SLC15A1 SLC26A2 SLC33A1 SLC35B1 SLC3A1 SLC7A2 SLC8A3 SLF1 SLX4 SMARCC1 SMC2 SMG7 SNAPC4 SNRNP200 SNU13 SNUPN SNX17 SNX4 SORL1 SPATA31D1 SPATS2 SPDEF SPECC1 SPEN SPPL3 SPTA1 SPTAN1 SPTBN4 SRCAP SRFBP1 SRPK2 SRSF11 SSH3 SSX1 STAM2 STIL STIP1 STK16 STK3 STX17 SVOPL SYNGAP1 SYT11 SYT16 SYT7 TARS1 TASOR2 TBC1D21 TBC1D24 TBC1D3 TBC1D3F TBC1D4 TBCCD1 TBX20 TCN1 TDO2 TDRD6 TECPR2 TEK TENM2 TENM3 TESK1 TEX35 TFR2 TFRC THSD7A TICRR TIGD5 TJP3 TLE1 TLN1 TLN2 TLR4 TMEM259 TNFAIP1 TNFAIP3 TNFRSF21 TNRC6A TNXB TOE1 TPTE TRAK1 TRAP1 TRIM2 TRIO TRMT1L TRO TROAP TRRAP TSHR TSPOAP1 TSTD2 TTBK2 TTLL6 TUBB8 TYW1 UAP1 UBA7 UBN1 UBR4 UEVLD UIMC1 UNC79 UNC80 UQCRC1 URB1 UROC1 USP17L2 USP24 USP26 USP32 USP38 USP8 USPL1 UVSSA VDR VPS16 VSIG4 VSIR VWF WBP1 WDFY1 WDR6 WDR87 XAB2 XDH XK XRCC2 XRN2 ZBTB10 ZC3H13 ZCCHC14 ZFYVE9 ZGRF1 ZNF121 ZNF142 ZNF23 ZNF281 ZNF318 ZNF354C ZNF41 ZNF415 ZNF417 ZNF429 ZNF433 ZNF454 ZNF493 ZNF506 ZNF532 ZNF546 ZNF556 ZNF586 ZNF610 ZNF611 ZNF665 ZNF85 ZNF93 ZNRF3 ZSCAN20 ZSCAN32

Column: tp201438x4.xls-List_of_genetic_variants-Inherited_causal_variants_from_control_parents_without_BAP
Caption: Click here for additional data file
Genes (1270): ABCA1 ABCA12 ABCA4 ABCB5 ABCB6 ABCB8 ABCC10 ABCC2 ABCC6 ABCG8 ACACA ACACB ACADS ACADVL ACIN1 ACKR1 ACO1 ACOT4 ACOX1 ACOX3 ACP2 ACSF2 ACSL1 ACSM5 ACTL8 ACTN4 ADAM15 ADCY7 ADGB ADGRB3 ADGRE2 ADGRF3 ADGRG2 ADGRG6 ADGRL2 ADH4 ADH7 ADI1 ADORA3 ADPRS AEN AGA AGAP2 AGAP4 AGO3 AGT AKAP3 AKAP9 AKNA AKR1C1 AKR1C2 ALDOB ALOXE3 ALPP ALS2 AMBRA1 AMPD1 AMY1A AMY1B AMY1C ANAPC2 ANGPT2 ANGPTL4 ANK3 ANKAR ANKFY1 ANKRD13A ANKRD24 ANKRD6 ANLN ANXA10 ANXA11 ANXA13 AOPEP AOX1 AP3M2 AP4S1 APAF1 APBB1 APOL6 AQP2 ARHGAP23 ARHGAP24 ARHGAP5 ARHGEF17 ARHGEF18 ARHGEF25 ARID3B ARK2N ARMC1 ARMCX2 ARNT2 ASPH ASRGL1 ASXL2 ATAT1 ATG2A ATG2B ATG4D ATL2 ATM ATN1 ATP10D ATP13A2 ATP1A2 ATP1A3 ATP1A4 ATP2B4 ATP2C2 ATP5MF-PTCD1 ATP6V1B1 ATP8B3 ATP9B ATR ATXN7 AVPR2 AXIN2 BAZ1A BAZ2B BBOX1 BCAM BCAN BCAS3 BCAT1 BCKDHA BCL2L14 BCL6 BCL9L BCS1L BIN2 BIRC6 BKGD BLK BMPR2 BMX BOD1 BOD1L1 BPNT1 BPTF BRAP BRCA1 BRD8 BRF2 BRSK2 BTBD8 BTLA BTN3A2 C18orf32 C1orf74 C2CD2 C2CD3 C2CD5 C2orf68 C5 C9orf50 CABIN1 CABYR CACHD1 CACNA1C CACNA1I CACNA1S CACNA2D2 CAD CAMK2B CAMKK1 CAMP CAMTA2 CAPN11 CAPN5 CARD6 CARMIL1 CARNS1 CARS1 CASP4 CATSPER1 CBFA2T2 CBLB CBS CC2D1A CCDC116 CCDC141 CCDC158 CCDC174 CCDC191 CCDC28B CCDC33 CCDC66 CCDC80 CCL3L1 CCL3L3 CCNDBP1 CCNL1 CCNT1 CCP110 CCPG1 CCSER2 CCT3 CCZ1 CD1A CD34 CD5 CD52 CD9 CDC14B CDC42BPA CDCA2 CDH23 CDHR1 CDK4 CDKN2D CEL CENPC CENPK CENPL CENPO CEP170B CEP19 CEP250 CEP290 CEP70 CES3 CETN2 CFAP43 CFAP91 CGAS CGNL1 CHD3 CHD5 CHD6 CHRM5 CHRNA3 CHRNB2 CHTF18 CIP2A CIZ1 CLCN2 CLDN11 CLEC18C CLEC2B CLIC4 CLIC5 CLIP4 CLK1 CLPB CLTCL1 CMA1 CNGA3 CNGB1 CNKSR2 CNST CNTN4 COASY COBL COG1 COG4 COG6 COG8 COIL COL12A1 COL15A1 COL19A1 COL1A1 COL20A1 COL4A2 COL6A2 COL6A3 COL6A5 COL7A1 COL9A3 COQ4 COQ8B CORO1C COXFA4L2 CPAP CPNE1 CPOX CPT2 CR2 CRACR2A CRIM1 CROCC CROT CRYGD CSF3R CSPG4 CTC1 CTDSP1 CTNND2 CTSD CTSZ CUL7 CXCR1 CYP2B6 CYP2D6 CYP4F2 CYP51A1 DARS1 DCAF15 DCBLD1 DCHS1 DCTN3 DDHD2 DDX10 DDX24 DDX28 DDX39B DDX47 DENND2B DEPDC5 DEPDC7 DERL1 DGAT1 DGKD DGKH DHPS DHRS12 DHX29 DHX35 DHX38 DHX58 DIAPH3 DIP2A DLG4 DLX4 DMP1 DMPK DNAAF10 DNAH2 DNAH3 DNAH7 DNAH9 DNAJC21 DNASE2B DNHD1 DNMBP DNMT3A DOCK4 DOCK5 DOCK8 DPEP2 DPPA2 DRC11 DRD3 DRD5 DROSHA DSEL DSG1 DXO DYNC2H1 DYNLRB2 DYNLT2B DYSF EEF1A2 EFCAB6 EGFLAM EHBP1 EHBP1L1 EHHADH EHMT1 EHMT2 EIF2S1 EIF4G3 ELOVL3 ELP3 EMILIN1 EML4 ENO3 ENOSF1 ENPP1 ENPP7 EP400 EPB41L1 EPB41L4A EPCAM EPHA1 EPHA2 EPHA4 EPHA7 EPS15L1 ERMAP ERMN ESRRA ESYT1 ETFBKMT ETS1 ETV7 EXO1 EXOC6 EXOSC2 EXOSC8 EYA2 F13A1 FA2H FAAP20 FAM111A FAM117B FAM153A FAM161A FAM184B FAM193B FAM194C FAM216A FAM219B FAM241A FAM86B2 FANCG FANCM FARP2 FAT3 FBLN2 FBLN5 FBP1 FBXO17 FBXO4 FBXO40 FBXW10 FCN2 FCN3 FECH FER1L6 FGD6 FGF10 FGG FHIP1B FICD FILIP1 FLII FLNB FLOT2 FMN1 FN1 FNDC3A FOLH1 FOS FOXC1 FOXJ3 FRAS1 FRK FRYL FSTL4 FUCA1 FXR2 FXYD5 FZD3 GAD1 GALNT5 GANAB GANC GBP5 GC GCNT3 GET4 GGT1 GIMAP6 GIMAP8 GINS4 GJB1 GJB2 GLDC GLG1 GMIP GMPPA GNA13 GNE GNL3 GNPTAB GON4L GORASP1 GPR135 GPR17 GPRC5A GRB7 GRHL1 GRK5 GRK6 GRPEL2 GSS GSTA3 GSTK1 GTF2IRD2 GXYLT1 GYS2 HACE1 HACL2 HAO1 HAS1 HBD HBP1 HDC HDLBP HEATR1 HEATR5A HEBP2 HECTD1 HECTD4 HELZ HELZ2 HERC1 HERC2 HEXD HIPK1 HIPK2 HIPK3 HIVEP2 HIVEP3 HKDC1 HMCES HMCN1 HOMER3 HOOK2 HPS5 HSD3B7 HSPA2 HSPA4L HTT IER3IP1 IFT140 IGDCC4 IGSF1 IGSF10 IGSF3 IL21R IL23R IL6R IMPDH2 INPPL1 INSR INSRR IQGAP3 IQSEC1 IQUB IRGC IRX5 ISG20 ISOC2 ITGA10 ITGA4 ITGB1 ITGB4 ITGB6 ITIH1 ITIH2 IVL JAK3 JHY JMJD1C JMY JPT1 KALRN KAT6B KCNJ18 KCNMA1 KCNQ4 KCNRG KCTD18 KCTD21 KDM5B KDR KHK KIAA0586 KIF13A KIF13B KIF16B KIF17 KIF1B KIF26B KIF2C KIF7 KIR2DL3 KIRREL3 KLB KLHDC2 KLHDC4 KLHL1 KLHL17 KLHL25 KLHL27 KLHL42 KLHL8 KLK10 KLK2 KLKB1 KRT1 KRT15 KRT16 KRT4 KRT71 KRT72 KRT73 KRT75 KRT76 L3MBTL3 LAMB1 LAMB2 LAMP2 LAPTM5 LARP4B LCN2 LEPR LETMD1 LGR4 LIFR LILRA3 LIMK2 LIPE LMAN2L LMOD1 LNPEP LOXHD1 LOXL2 LOXL4 LPA LPIN1 LPO LRBA LRCH3 LRP1 LRP1B LRP2 LRP4 LRP5 LRP6 LRRCC1 LSM14A LYST MACF1 MAGEA10 MAN2A2 MAOB MAP1A MAP2 MAP3K4 MAP4K1 MAP4K5 MAP7 MAPK7 MARVELD2 MATN2 MBD1 MCAT MCCC2 MCM5 MCM9 MCPH1 MDC1 MDGA2 MED23 MEGF10 MEGF8 MEI1 MERTK MFAP3L MGAM MICB MIDEAS MIEF1 MINDY1 MIP MIS18A MMP1 MMP10 MMRN1 MOCOS MRC1 MROH2B MRPL10 MRPL20 MRPL21 MRPL3 MRPL32 MRPL35 MRPL44 MRPL57 MRPS15 MRPS18C MRPS7 MSH6 MSL2 MST1R MTARC1 MTARC2 MTG2 MTHFD1 MTHFD1L MTHFD2 MTMR11 MTMR4 MTMR8 MUC5B MUS81 MUSK MVB12A MVD MX2 MYBL2 MYBPC2 MYCBP2 MYH2 MYH7 MYH8 MYL1 MYLK3 MYO15A MYO18A MYO18B MYO1A MYO1C MYO3A MYO7A MYO9B MYOM2 N4BP2 NAB2 NACAD NASP NAV3 NBEA NBEAL1 NBPF11 NBR1 NCAPD3 NCKIPSD NCOA4 NCOA7 NCOR1 NDFIP2 NDUFV3 NECAB2 NELL2 NFASC NFKBIZ NFRKB NFS1 NHS NID1 NINL NISCH NLE1 NLRC4 NLRP3 NLRP7 NLRX1 NNAT NOL8 NOS1 NOTCH2 NOTCH4 NPEPPS NPHS1 NPR1 NPR3 NR2C2 NRIP1 NRP1 NSF NTRK2 NTRK3 NUDCD3 NUDT22 NUMA1 NUP188 NUP210 NUTM2A OGFOD1 OPLAH ORC1 OSBPL1A OTOF OTOG OXCT2 OXR1 P4HTM PACC1 PACRGL PADI1 PADI4 PAN3 PAPOLB PAQR7 PARP16 PARPBP PCCB PCDH9 PCDHA4 PCDHB2 PCDHB4 PCK2 PCM1 PCSK5 PCSK9 PDCD11 PDCD6IP PDCL3 PDE4A PDE8A PDIA4 PDILT PDLIM5 PDPR PDSS2 PDZD2 PDZD9 PDZRN4 PEAK1 PER2 PES1 PET100 PFKM PFKP PGAM5 PGAP1 PHACTR3 PHLDA3 PIAS4 PIGO PIK3R3 PIKFYVE PIMREG PITPNM3 PIWIL3 PKD1 PKLR PKNOX1 PKP2 PKP4 PLA2G4C PLA2G4D PLA2R1 PLB1 PLBD1 PLCH2 PLD1 PLEC PLEKHA4 PLEKHA5 PLEKHB2 PLEKHG4 PLEKHG4B PLEKHH3 PLIN4 PLOD2 PLPP1 PLXNA2 PLXNB1 PNPLA8 POLE2 POLG POLI POLQ POLR2A POLR3B POM121C POTEE POTEF PPIC PPIF PPIP5K1 PPL PPP1R3A PPP3R2 PPP6R2 PRAM1 PRDM14 PRDM5 PRKAG3 PRKCQ PRKD3 PRR5L PRRC1 PRRC2A PRRC2B PRSS1 PRSS21 PRSS3 PRTFDC1 PSAP PSKH2 PSMB8 PSMG1 PTCD1 PTCH2 PTCHD3 PTGES2 PTH PTPN13 PTPN22 PTPN3 PTPN4 PTPRK PTPRM PTPRN PTPRR PTPRZ1 PTTG1IP PTTG2 PYGB PYGL PZP QSER1 RAB11FIP2 RAB26 RAB3GAP2 RAD52 RAD54L RAET1G RAG1 RALGAPA2 RALGPS2 RANBP17 RANBP2 RAPGEF3 RASA4 RASA4B RASEF RASSF1 RASSF6 RAX2 RB1 RBBP8 RBFOX2 RBM14 RBM19 RBM23 RBM28 RBP3 RBP5 RCBTB1 RECK RECQL5 REEP4 RELN RET RETSAT REV3L RFT1 RGPD3 RGPD4 RGPD5 RGPD8 RHO RILP RIOX2 RIPK3 RNASE3 RNF111 RNF213 ROBO3 ROBO4 ROR1 RPF1 RPL17-C18orf32 RPL3L RPUSD3 RSPH10B2 RTKN2 RTTN RUBCN RUBCNL RXRA RYR3 S100A3 S1PR3 SAA2 SACS SAPCD1 SAXO4 SCARF2 SCLY SCN5A SCNN1A SCNN1B SCRN2 SCTR SCUBE3 SDE2 SDK2 SEC14L1 SEC16B SEC24A SEC24C SEL1L SELP SEMA4F SEMA6A SEPTIN9 SERPINA1 SERPINB2 SERPINE2 SETD5 SFT2D2 SFTPD SGCZ SGO1 SH2D5 SHTN1 SIM1 SIPA1 SIPA1L1 SIRT4 SIX6 SLC10A2 SLC19A1 SLC25A31 SLC26A2 SLC26A6 SLC27A6 SLC30A9 SLC35B1 SLC38A12 SLC38A2 SLC43A1 SLC44A2 SLC6A12 SLC7A2 SLC7A8 SLC8A3 SLC9B2 SLF1 SLF2 SLIT2 SLITRK3 SMAD7 SMC1B SNAP23 SNCAIP SNF8 SNRNP200 SNX9 SORBS2 SORBS3 SPAG8 SPATA31D1 SPATA4 SPATS2L SPDL1 SPECC1 SPEF2 SPG11 SPG7 SPMAP2 SPOCK3 SPPL3 SPTB SRBD1 SRP54 SRXN1 STAB2 STAG3 STARD13 STC2 STIP1 STK32B STRIP2 STX17 STX1A STX2 STXBP2 STYXL1 SUGT1 SULT1A1 SULT1C2 SULT2A1 SUN2 SUOX SURF1 SUSD1 SYDE2 SYNGAP1 SYNJ2 SYNRG SYT11 SYT7 TAF13 TAF9 TASOR2 TBC1D3 TBC1D3F TBC1D5 TBX20 TBX3 TC2N TCERG1L TCHH TCOF1 TCP11L2 TCTA TCTN2 TDRD3 TEDC2 TENM2 TENM3 TESK1 TESPA1 TEX14 THNSL2 TICRR TIMCC TIMELESS TLCD3A TLE1 TLE2 TLE5 TLL1 TLN1 TLR1 TLR4 TM7SF3 TMC5 TMEM108 TMEM131 TMEM131L TMEM170A TMEM253 TMPRSS6 TNFAIP1 TNFRSF21 TNNC1 TNNI3K TNRC6A TNS1 TNS3 TNXB TOE1 TOM1L2 TOMM34 TONSL TOP1MT TOP6BL TOPAZ1 TOR1AIP2 TP53BP2 TPST1 TPTE TRAK1 TRAPPC10 TRAPPC12 TRERF1 TRIB2 TRIM73 TRIM74 TRIP10 TRMT44 TRNT1 TROAP TRPM1 TRPS1 TSC2 TSHR TSHZ2 TSNAXIP1 TSPOAP1 TTC14 TTC21B TTC28 TTC33 TTC7A TTC8 TTK TTLL5 TUBA8 TUBB8 UBA6 UBA7 UBAP2L UBE3B UBE3D UBR4 UCP3 UGT1A1 UGT1A10 UGT1A4 ULBP1 UNC13B UNC5C UNC79 UPF3B URB1 URGCP UROC1 USF3 USP17L2 USP25 USP26 USP32 USP38 USP40 USP43 USP49 USP5 USP50 USP8 VDR VNN2 VPS13B VPS16 VPS41 VSIG4 VWA7 VWF WASHC2A WASHC2C WDR41 WDR87 WIPI1 WIPI2 WRN WWP1 XAB2 XAF1 XDH XIRP1 XYLT1 YIF1A YJU2 YY1AP1 ZBTB10 ZBTB8A ZC3HAV1L ZDHHC14 ZFHX4 ZFP14 ZFYVE19 ZNF106 ZNF121 ZNF135 ZNF142 ZNF23 ZNF234 ZNF235 ZNF254 ZNF277 ZNF300 ZNF322 ZNF33B ZNF354C ZNF382 ZNF415 ZNF418 ZNF429 ZNF439 ZNF44 ZNF454 ZNF471 ZNF491 ZNF493 ZNF534 ZNF536 ZNF546 ZNF557 ZNF611 ZNF676 ZNF681 ZNF684 ZNF687 ZNF699 ZNF701 ZNF708 ZNF732 ZNF77 ZNF777 ZNF8 ZNF821 ZNF83 ZNF93 ZNG1A ZP4 ZSCAN12 ZXDC ZYG11A ZZEF1
